Source: Rummagene, which extracts columns of genes from supplementary tables. Genes are given as human symbols even where the study used another organism, and not in the table's order.

Genes (2483): SH3KBP1, ARFGEF2, GGCT, RPS27, CSNK2B, SLC16A3, PFDN6, DHRS7, ACTL6A, SAMHD1, VAT1, ATP2A2, SMARCA5, RPL17, STK24, PPME1, AK2, CCDC6, PMPCB, DDX27, FECH, PSMB5, SLC25A22, PHLDB2, MRPL4, HLA-C, ABLIM3, LMNB1, CD47, ARL2BP, LGALS3, DNAJC9, LZIC, TJP2, HADHA, RAP1B, PTCD3, TMEM160, AIFM1, AP2S1, EI24, ACAT1, CANX, SMARCA4, AKR1B1, APIP, RRM1, PREB, CAV1, H6PD, ECE1, CCT2, KGD4, ALDH3A2, SFPQ, LSM8, CSK, LSM6, ACAP1, GALK1, SRP14, TAPBP, RPL36, CLIP2, NDUFA10, COPE, ACADM, ARIH1, ASL, WDR18, VAMP5, RBBP4, KIF13B, SDHB, ACTR3, PARK7, NACC1, FYCO1, SNRPD2, GNB2, KYAT3, PARVA, IPO8, NNT, ETFA, RP2, WTAP, CBL, UQCRC2, FDFT1, KHDRBS1, DNMBP, TMEM109, MSH2, LPCAT2, GOPC, COL18A1, KRT1, LSS, RPL32, HOMER3, SERPINB9, S100A11, FUS, GSK3B, LIMD1, CDK7, MRPL40, PSMD6, SRPRB, IGFBP4, AP1S2, GAK, RPS10, NCOA5, NDUFB3, TOR1AIP2, NEK9, ATP6V1D, PTPA, FLOT1, GOLIM4, GABPA, UBE3C, UQCRB, DDX46, IMPDH2, SUPT5H, ENOPH1, NOL4L, FABP5, CBFB, SRM, PSMD8, CLINT1, AIMP1, CYRIB, RAB14, TKFC, PLXND1, DTYMK, UBLCP1, SEC13, BGN, YES1, HDAC1, PARP1, SERPINB8, COX5B, VPS18, JPT2, DNASE2, AHSA1, CPNE3, EXOC8, NIPSNAP1, NDUFS5, CSNK1A1, PTPN9, FKBP10, CUL5, GPX4, TANC1, FMNL2, BCL10, SEC24D, MRPS27, HNRNPL, GBA1, AHSG, MXRA7, ARPC3, RPL8, XPNPEP1, PPP2R2A, RHOB, UBE2R2, GSTO1, GCN1, TOR1AIP1, ARPP19, PYGL, SARNP, MAP1B, TEX10, KIFBP, SPRYD4, PSMD5, HIBADH, NPM1, RUFY1, SPCS1, GLIPR2, HDGFL2, TRIR, MDH2, MRPL16, GNPNAT1, HSDL2, GMDS, TFRC, RBM4, PTPN12, PPOX, PCID2, EMC7, SAP30BP, WDFY1, POTEJ, CPNE2, IMPDH1, RPS7, MRPL58, DPP7, HYI, CPSF2, ZW10, ARHGDIA, BCS1L, PACS1, SCARB1, YKT6, APPL1, EEF1A1, FAR1, SLC27A4, HSPB1, CCNY, CRYL1, AP2A1, SERPINE1, RPL37A, EIF5, CS, SHPK, APOL2, DARS1, SRC, HNRNPLL, ARHGAP31, HSD17B12, AARS1, PANK4, FTH1, TMT1A, NOSIP, CCDC50, ZC3H15, DBI, NMT1, MRPL15, NUDT5, HSPA8, LAMB1, SLC25A6, COX7A2, DOCK9, SMC4, CWF19L1, GNAI3, CYFIP1, TXNL1, RRP12, PLP2, TBCA, NFIB, FOXK1, PLAA, ACP2, CTSC, RPS17, ACTC1, HMGA1, RBMX, HSD17B4, CDK5RAP3, TRMT1, TTYH3, VIM, AMPD2, ARL6IP5, MCM6, ATP1B3, IDI1, PDHB, DPYSL3, STAT1, SLC12A9, CHST14, SCD5, MAP1S, CKAP4, RPL13, SPARC, BACC1, TSLIG3B, EIF2A, SLC16A1, DDX6, SF3A1, SORBS2, ALDOA, PABPC1, TACO1, CCN2, CEP170, POLR2I, XPO1, THRAP3, SMAD1, METAP2, FLNC, IPO7, DIS3, NDUFA5, FARSA, COPS5, CHMP5, YARS2, NXN, ATOX1, RPL26L1, ATP6V1H, GSTP1, FLNB, PSMA7, SF3B2, DYSF, LAP3, BAG3, SEPHS1, CYCS, RALGAPA2, STRN3, PRKAR2B, TBC1D5, TWF2, DCTN1, ALAD, INPP1, PPID, MTX2, SRRM2, SCRIB, MRPL37, LRRC40, HNRNPH1, SOD1, CNOT12, PPAT, PSMF1, FTO, EIF3D, RAD23A, TMX1, DDX39B, PGP, PGK1, PHGDH, PTMA, UBTD1, TGFBR2, SUMF2, HYOU1, MEMO1, DHRS1, RHOT2, DHRS4, SLC35A4, MAN2A1, CSNK2A1, NAA15, RTL8C, PGM1, MMUT, ATG5, LANCL1, MTMR6, PPIH, GPS1, LAMTOR3, VCL, BIN1, DDI2, SNRPD1, TSC22D2, DHX30, MAPRE2, PLOD2, MTHFD1L, CTSA, SAFB, PLCG1, TACC1, MMP14, COPS7A, SMC3, CAT, TCEAL3, CDC27, FUNDC2, TFAM, STT3B, METTL1, MYOF, SNRNP200, MT-CO2, HIP1, P4HA1, ATP5MK, LRRFIP2, PEBP1, HECTD3, PBXIP1, DCAF8, ZNF207, PGRMC1, IPO4, STRAP, SACM1L, RPS23, RBM8A, SVIP, RDH13, ATP5MG, MFAP1, IKBIP, SLC1A5, ANP32B, IKBKG, NELFB, FASN, APLP2, CTPS1, TRIM16, COXFA4, H1-5, UBE2I, SF3B3, ATG3, EEF1B2, TPP1, TXNDC17, YARS1, SUCLG2, UBE2N, ZRANB2, CYB5B, SIPA1, MTOR, MBNL1, EXOSC5, MDH1, ERH, GNA11, RAE1, TMPO, RCN2, PRKDC, ILKAP, VPS33B, NUCB1, GALNT2, TOM1, SMS, PSMC6, GNPDA1, GJA1, CAVIN1, PIGK, TXLNA, TWF1, PPP1R12C, PQBP1, PSMC1, COASY, CAP1, HEXB, VAT1L, PARP4, DAG1, RAB5B, CD2BP2, CIAO1, IVD, GLRX, SEC63, RPL23A, AP2A2, UBQLN2, CISD2, MYD88, SUCLA2, SNX5, NAGK, RPS2, CHORDC1, CNOT1, AARS2, STXBP3, TNPO1, NDUFV1, SEC22B, PTTG1IP, SHMT2, DNAJC7, HSPH1, PCBP1, CLCN7, CAPNS1, ACADVL, GMFB, ACO1, SUN2, RABGGTB, FAM107B, GLB1, GATAD2B, PHB1, CYP51A1, PDLIM7, TM9SF4, UFC1, NHLRC2, ETHE1, ARFIP1, GLUD1, VPS45, ACO2, XPO5, ADH5, RBMS2, SH3BP4, SMPD1, HINT1, RPS19, RPS16, SUPV3L1, TPD52L2, ABCD3, ACAA1, CNPY4, ITGA2, THBS1, CDKN2AIP, SNRPE, ARL3, EPHB2, PSMB3, NID1, LPP, CTNNBL1, RILPL1, CHMP2A, PSMD2, WDR33, CUL4B, SNX12, ASPSCR1, PPP2CA, DDX39A, DCXR, STXBP2, ERAP2, DAP3, HACL2, ARHGDIB, GIGYF2, NFU1, QTRT1, RPS20, TGFBRAP1, C1QBP, APEX1, SDHA, EOGT, GTPBP1, ACAA2, GIT1, AP1B1, DLST, TMEM33, HAT1, ARPC2, SRP72, CNN2, CD44, PUS1, YLPM1, ISYNA1, RACK1, NAP1L4, NUP37, UTP20, WDR36, SAMM50, GFPT1, RPN1, PDLIM5, CPPED1, CCDC93, RNF40, FLOT2, TBCB, HNRNPUL2, ALDH9A1, PDS5B, ENO1, PPP1R14B, GPD2, AIMP2, GET3, RBM39, DNPEP, LNPEP, HNRNPA3, CCT3, NOP2, NPEPL1, DNASE1L1, CHLSN, FKBP5, MTHFD1, VDAC1, GFUS, NTPCR, ATP5MF, DPP9, DDRGK1, UQCRQ, ANXA4, POGLUT3, MYO1D, SELENOH, SYNJ2BP, CDK2, CAPZA1, EIF2B5, EIF1, ARCN1, ACTBL2, SYNCRIP, H4C1, PCNA, NUFIP2, HNRNPK, MCM3, LONP1, PYCR1, RPS6, DECR1, EIF3H, TUBA4A, IGF2BP3, DNAJB4, POLR2C, RPS15A, UAP1L1, GRHPR, TBC1D10B, NACA, GMPPB, TELO2, ZNF428, CRK, UGP2, ARL1, RBM14, CLPX, ANXA5, SEC14L2, SNAP29, PRKAR1A, RPL11, HEBP1, UBQLN4, FADS2, PIN1, MANF, NUDT19, MCRIP1, SKP1, FBLIM1, PRRC1, RAB21, RPL21, PHF5A, CMBL, PRPF38A, PDIA6, MVP, ABHD16A, LPCAT1, XRCC5, HSD17B10, BABAM2, PFDN5, U2SURP, PDCD11, ATP5F1D, BPGM, PRAG1, SET, ANXA11, NLN, CRTAP, MCMBP, ARVCF, RPL9, EXOSC6, CLTA, STAT2, MPST, SLIRP, PTGES3, FAF1, DYNC1LI1, MRTO4, SNU13, DCTN3, PFDN1, COX6B1, HAGH, BDH2, LIMCH1, ATP6V1E1, RPS8, NXF1, YWHAZ, HSPE1, AFDN, PURA, IARS1, TGFB1, PRKAA1, BYSL, GALE, HOOK3, MAK16, EIF4A1, NAGA, ALDH16A1, ARL8B, SPCS2, SLC30A7, PPP4R1, NPLOC4, LAS1L, GPX1, DBNL, DAB2, NCLN, NFS1, SNAPIN, NAP1L1, GTF3C4, PIGS, IGF2BP1, POLDIP3, WASF2, DHCR7, PCNP, SERPINB1, PPT1, TTI1, EIF4E, PTX3, NEU1, CWC15, GEMIN4, MRPS11, NUP85, BUB3, STMN1, YWHAG, HNRNPAB, TARDBP, GMPR2, EXOC4, POLR1C, FNDC3A, VAMP3, ZC3H11A, ISOC1, HNRNPD, RTCA, GTF2I, EPRS1, EEF1A2, TPP2, EMG1, THOP1, KHSRP, ITFG1, SLC25A12, CDC42EP1, EEF1E1, POGLUT1, RCN1, GRPEL1, ASCC2, NUP62, PHB2, LRPAP1, PDIA4, EXOC7, EPS15, IRGQ, PMM2, CNN3, MARCKSL1, POLDIP2, RPL35, TSFM, RPL7A, DDX5, EXOG, PAFAH1B1, PIK3R4, MTX1, PTPN11, OCIAD2, PLA2G4A, GSPT2, OGT, DDX1, DFFA, DIP2B, TXNDC12, NDUFB10, TSLIG3A, ATP5PO, MCM7, LYPLA1, TMX4, CAPN2, AARSD1, PXDN, FERMT2, WDR11, RAB4A, SEC24A, GAR1, MICAL1, AP3B1, COPB1, PNN, TBC1D9B, MRPS22, ESYT1, SART1, KARS1, SPAG9, JAM3, ANXA2, AP3D1, PFDN2, PDLIM2, MICOS13, TMED3, RAB3GAP2, CLTB, UBQLN1, MCM4, PIP4K2A, PSMB6, MAGT1, OLA1, TMOD3, MIF, DSTN, COTL1, LMNB2, RUVBL1, SYNE2, PLPP3, TUBGCP2, MAPK3, MRPL13, VPS11, KIF5B, AHNAK2, AKAP12, NCK1, FIS1, POGLUT2, TMSB10, MYL6B, AGFG1, SRGAP2, THOC6, MTAP, MAN2B1, RMDN1, PEX11B, CDC73, NDUFC2, PTGFRN, PCK2, GTPBP4, TXNDC5, PTRHD1, GUK1, PPP1R13L, CHD4, ADGRL4, FNTA, MIX23, MACF1, SCCPDH, NCBP1, P4HB, RBM25, MRPL38, VAPB, ERP44, CAPRIN1, BAX, OAT, DAPK3, RDX, RPL18A, DDAH2, PBDC1, SLC35B2, WDR3, ATXN10, OXA1L, PPIL1, NDUFB4, ROCK1, TALDO1, HSPD1, SH3PXD2B, ERP29, PRPF31, MGST1, ITGA5, RAP2B, RPL12, PPIB, NUDT3, DOCK1, CMAS, RAD50, MAP4, TRIOBP, DR1, SAP30, UROD, YIPF4, SCFD1, COG4, WDR77, QKI, AGK, SLC29A1, DDX42, PLA2G15, RALB, RBM12, TXN, S100A13, MCM2, WBP2, PTPN1, DCPS, SORD, IGBP1, SLC25A11, TRIM28, JPT1, DDX18, MTCH2, DGLUCY, ARHGAP1, MAPRE1, CHP1, PSMD4, AFG3L2, TRAPPC5, DDX41, EIF2D, ARFGAP2, SNTB2, WDR1, NAPRT, DHCR24, CIRBP, HK1, PLPBP, PHLDB1, PXN, ATP5F1A, PPP1R18, SRP9, SLC17A5, SEC11A, CCDC22, NANS, MRI1, MYO1E, VPS4A, EHD4, DDAH1, PFN2, KPNA2, SLAIN2, NDUFB8, TGM2, LRRC8A, DYNLRB1, CLIC4, CCT6A, UQCRC1, CLIC1, FNBP1L, PPP1R8, NUP93, FKBP3, DBN1, MTA2, NAXE, RPS21, SRXN1, GALNT1, LARS1, IWS1, EIF3F, RNH1, FAM3C, APMAP, NONO, PPA1, P3H1, RNMT, MAPK1, S100A10, CNDP2, PEA15, F11R, EEA1, CC2D1B, RALA, PAPOLA, HIP1R, ACOT1, RNF126, BLVRB, CD151, HMGB3, HBA1, TUBA4B, CTSB, PSMA1, RAB6A, MRPL50, MRPL22, PRMT5, SNW1, CTBP2, LETM1, INF2, TMX3, CHID1, PIGT, GRB2, PPP2R5D, ALYREF, YWHAQ, TSG101, VPS35, TBCC, EEF1D, PODXL, SCAMP3, EHD1, ARFGAP1, VCP, CRAT, TBC1D13, RPS4X, BZW1, DNAJC3, PPP2R1A, NDUFB1, BAG2, GSTK1, MCCC1, LXN, ACTN4, DCTD, NIBAN2, LIN7C, ACSL4, UBE4B, PTGES2, PAFAH1B3, PSMC3, IGFBP7, DNAJB11, SIRT2, MRPL11, API5, FBL, HCCS, SUCLG1, TIMM44, PLS3, OGA, NRP1, ATP5F1B, PSMA4, RPL35A, CBR3, SQSTM1, DRG1, CHMP4B, PDIA3, SMC1A, RAB5C, SPTLC1, CBX1, ZFR, ADAM10, RPS12, IGF2R, ELOC, DUSP3, UMPS, LASP1, SAE1, COX4I1, ATIC, GTF2F1, ELMO1, CORO7, EPHA2, USP39, RRBP1, PDAP1, SFXN3, C11orf68, MACROH2A1, TRIM25, GSS, PSMA5, RRAGC, PDCD5, LAMP1, RAB7A, DDX54, MAVS, IDH3B, WAC, HEBP2, PACSIN2, NAA50, TPT1, NDUFS3, HUWE1, CDC37, RETREG3, CCDC47, CBX5, MRPS34, EIF3A, ABCF3, RHOC, ME2, ECPAS, PRDX6, RELA, HSPA4, ARF6, AP3M1, DNAJC11, CHAMP1, UCHL1, CARM1, LAMC1, MAT2B, AFAP1, MRPS23, ITGB1, NRBP1, RAC2, ARL2, CUL2, ZPR1, PAPSS2, ATL3, PFKM, CHMP6, RAB11B, CAVIN2, UBA1, OVCA2, CSNK2A2, PNPT1, CDC42BPA, STAU1, CSTF1, GOLGA2, MRPL14, MT2A, LGALS1, MRPL44, OTUB1, RTRAF, UCHL3, PPA2, MRPL19, PUS7, CHD1, TMEM11, ATAD3A, CAPN1, KCTD12, ACSF3, HIBCH, CFAP20, TTC38, ALG2, CTDP1, MCM5, NDUFV2, PSMB9, FH, EHD2, MAT2A, RPS27L, CMPK1, CAMK2D, TRMT112, TXNRD1, MRPL39, GSKIP, SEC24C, MMS19, EIF4A2, MRPL17, FSTL1, UBE2V1, ADK, EDC4, ATXN2L, PFDN4, CRKL, TRIP6, MYO1C, WBP11, ABRACL, PTGR1, AGPS, RANBP1, NCKAP1, L3HYPDH, RPS11, LARS2, EIF4G2, RRP9, SARS2, CPSF1, ARMC6, NME1, FUBP3, RMDN3, TOMM34, WASHC2A, EXOC2, ANXA3, TMEM65, PRDX2, SYNGR2, G6PD, RBM3, PSMD13, SCAMP2, BCCIP, PRPF19, NUCLEOLIN, APEH, BCR, ILF3, FRMD8, WASHC4, PRCP, VPS36, EIF4A3, EXOSC1, INTS2, TIA1, PPP2R5E, ACTN1, TUBB3, SUB1, UAP1, BST1, MLEC, SWAP70, EIF2S2, AHNAK, BUD31, IPO9, RPS29, HACD3, COX6C, RAB18, PSMA2, AP3S1, MOB4, ITPR3, TMEM106B, USO1, HPCAL1, CTNNB1, EIF3I, CTTNBP2NL, GNL3, ACLY, NPC2, SAR1A, ADPGK, ENDOD1, RTCB, CUL3, PRDX4, IFI35, CD276, HNRNPR, ADD3, PTPN23, RPL31, ALDOC, GATD3, MYADM, ARMCX3, EEFSEC, PSAP, PPP6R1, PGLS, RPLP1, PEPD, PIK3C2A, MRPL43, LDAH, TPR, PLEC, GOLGA1, SDF4, GPX8, CD2AP, PELP1, LUC7L, SH3BGRL, VPS25, RNPEP, LSM7, S100A16, ZDHHC13, ACOT9, IMPA1, GNA13, SEC16A, GCLM, RAVER1, ARF4, RRAS, HMGB2, TRIM47, NHP2, EPHB4, UBE4A, TJP1, NCBP2, ACTN2, TRAP1, ARAP3, COX5A, HECTD1, FXR1, PSMB8, PSMB1, THEM6, SLC44A1, CCT5, OCIAD1, SPTLC2, COPS4, HINT2, USP5, POLR2H, PRKD2, RPS28, RNF213, TP53I3, ZNF598, PLIN3, CACYBP, STX7, NUP43, RCC1, SUPT16H, RPRD1B, CDK5, NT5C3B, KRT7, AK1, P3H4, TP53I11, BLVRA, CASP3, ANXA7, PTPRF, CPSF7, WDR6, ITGB3, SPCS3, NHERF1, VAC14, USP9Y, ARPC1B, UBE2H, SSR1, EIF2S3, SORBS3, CDK9, HSPA5, STIM1, RPA1, MOV10, DPP3, CCAR2, USP7, EIF3M, SAFB2, FEN1, GSN, FKBP4, MMAB, NUDCD3, EFHD2, UBXN1, TPM3, FDPS, CARS2, LYPLAL1, OGDH, CIAPIN1, ATG7, TSN, FKBP2, CRIP2, TOP2A, RPL22L1, CASP6, UQCRFS1, CHMP4A, DDB1, AASDHPPT, CDC5L, ANP32A, SRSF3, ALDH6A1, DOHH, KPNA3, PNPLA6, RSU1, NSFL1C, SSR4, DGKA, MAD1L1, SPTAN1, RPS18, RPA3, GBF1, DNAJC10, ILF2, CDK1, TBL3, VPS13C, CRYZ, KRT2, GMPPA, MRPL12, DHX15, SLC25A1, SEC23A, DIAPH1, SSB, NDUFB11, ERAP1, PLOD3, ASCC3, TRIP13, RRS1, PROCR, POLD1, COG1, NUP133, GSDME, ST13, GEMIN5, MGAT1, PGAM5, MTPN, SKIC8, NDUFS7, RPL19, CPNE1, EEF2, ACTR2, PREP, RPL15, NAT10, NOP56, SEH1L, TFG, PGM2L1, FDXR, AP1G1, SLC25A10, RABGAP1, ADAM15, CSTB, ALDH4A1, G3BP1, SLC25A3, DHX57, TTLL12, VDAC3, GNG12, PAXX, SMYD5, RPL6, UFM1, NOC2L, PRPS1, TARS1, NFKB1, PRPSAP2, TSC22D4, LRRC47, TYMS, PCYT1A, RIPOR1, SDCBP, GALNT7, TUFM, GMPS, EPHX1, PTBP1, EIF3L, DDX3X, PDCD6IP, LRPPRC, CCDC124, DNAJA2, DCTPP1, LARP1, RAB3GAP1, MRPS28, RBM12B, PAICS, DARS2, RPL5, ELAVL1, MRPL18, PDLIM1, LRRC8C, RPLP2, EIF6, RPL4, PSMC5, GOT1, VBP1, TSSC4, AAMDC, SNX4, TBL2, DHX9, GRN, PUDP, TRA2B, CNBP, HSPA9, MRPL20, ECI2, DCK, RAB8B, EIF2B4, ADPRS, NAMPT, BKGD, AIDA, EIF3K, PNP, PPFIBP1, UQCRH, SH3GLB2, NOMO2, GAPDH, DYNC1H1, LOXL2, SRP68, SP100, PRXL2A, TOMM22, XRCC6, UBXN4, MPG, POLR2B, NUP160, PAAF1, SNX6, CCT4, ACADSB, GNL1, RPL23, PDHX, SPART, ELMO2, CEBPZ, PMPCA, RSL1D1, EXOSC4, NDUFA11, DIDO1, UBE2M, MRPL46, FRYL, RPS14, CZIB, STX8, HSPG2, NRDC, RPL30, PPIA, TIGAR, PAK2, NT5DC2, VASP, MRPL49, TIMM10, PTK2, SNRPA1, VPS26C, NDE1, SFXN1, SLC38A10, CIAO2B, SEC61A1, RPL38, SNRPC, INTS3, EIF2S1, SEC23IP, PPM1F, HBS1L, MTDH, GPAA1, HSP90AA1, MRPL2, ANKHD1, HADHB, MRPS18B, TCIRG1, LDHA, DHX29, HMOX1, GDI2, GDI1, ESYT2, KRT18, ALDH2, DPY30, RPL27, SNRPD3, AP1S1, NDUFA7, RBM17, DDB2, PRMT1, PSME2, HP1BP3, KIF5C, HADH, VPS4B, NUP107, PAPSS1, RAB2A, PPIC, USP47, SRRM1, THYN1, PSMB2, ATP6V1C1, POR, COPG2, PSMD3, SRSF9, ADD1, ABRAXAS2, ROCK2, CBR1, EMC2, H1-2, DRG2, NEK7, NOB1, EZR, SLC25A13, ABCE1, PRPF6, NUDT16, ADI1, TRMT10C, BIN3, LIMA1, GRWD1, CD109, GOLGB1, ATP5F1C, PIR, EIF3E, VPS26A, PA2G4, CDC42, ATP6V0A1, ANXA6, SMU1, AAAS, SUMO1, ALDH1B1, DYNC1LI2, EMD, MINPP1, TP53RK, FUBP1, NNMT, YWHAE, LDLR, UBA3, PSME4, XPO7, DNAJC2, PPCS, RECQL, DNM2, NAPA, TKT, DKC1, MRPL41, MYH10, ACOT13, PPP3CA, ISG15, PSME3, NSF, RETSAT, MVD, RPS3, TLN1, DDX21, TST, MYL6, SYNE3, DNAAF5, CHCHD3, NPTN, CYB5R1, MYBBP1A, ATP6V1B2, UFL1, SRSF6, GUSB, NBAS, RABGGTA, TCEA1, PCDH1, ATP5PB, CARHSP1, CNOT9, ZC3HC1, CTBP1, EIF4B, NUDC, PDE12, CYRIA, STRN4, CTSZ, TUBB4B, CSTF2, AP1M1, CD59, DAD1, TUBB, BOLA2, PSMC4, TPM4, SKIC3, RAN, ERC1, RPP30, ZNF326, RPS27A, TOP2B, IDE, FNDC3B, AKR1A1, RRM2B, TAP2, EIF2B1, PRKAR2A, HDGF, TMEM165, RAB10, SNRPF, ILK, MRPL9, YME1L1, ACIN1, LRRC57, SNRNP70, MYO6, CLUH, DOCK4, TBCD, VTA1, HNRNPA0, BSG, SLC12A2, RPS9, MGST3, GAA, MCTS1, MRPL45, TMEM43, SF3B6, RPL3, HDHD5, AP2B1, DNPH1, DDOST, EFEMP1, FAHD2A, EEF2K, PGD, COPS6, DLD, IPO5, NDUFS2, RALY, RPS26, COPS7B, TCERG1, HSD17B11, MYH9, PGRMC2, UFSP2, STIP1, USP9X, ERO1A, PPP5C, SND1, RPN2, UPF1, TPM2, OGFR, YBX1, MRPS9, FTSJ3, TIMM8A, NIT2, NUP54, SRSF11, MYDGF, DYNC1I2, PSIP1, MRPL23, CCAR1, BCAP31, PPP1CA, MCAM, ADRM1, SNRNP40, SAR1B, BLMH, SERPINB6, NDUFB9, PML, KPNB1, CLTC, LAMB2, GNAI2, MESD, XRN1, TUBA1C, EDF1, PFAS, CLU, NPC1, PCCB, PFKL, RCC2, PMVK, ANKFY1, IK, ACTR10, WASHC5, HMGCS1, ZC3HAV1, COMMD3, LARP4B, CPD, PAWR, ADO, CCT8, NEDD8, IQGAP1, GFM1, COL4A2, LRRC59, CTSD, BZW2, NDUFS6, HNRNPU, HMGA2, UGGT1, GLRX5, CCNYL1, LTA4H, GLRX3, MATR3, MRPL1, CFL1, HTRA1, CHMP3, HMGCL, DDX19A, NQO1, RABEP2, PPP1CB, AIP, PRPF3, ACYP1, SEC24B, PTRH2, PSMD14, USP10, STT3A, BCL2L1, FAM162A, ITGB5, NDUFS8, SCARB2, HSPA14, TOMM70, CASP7, RAB33B, TMED9, EXOC6B, TUBB6, NIT1, ASPH, DDX17, CPSF6, RPL10, TMSB4X, RAD23B, SNAP23, PPP4C, TBL1XR1, NECAP2, TIMM50, BCLAF1, ETF1, SNX9, AKT1, PSMB4, ARHGEF2, PDCD4, NOP58, RPL28, YWHAB, AKR7A2, OXCT1, VPS16, RPS13, COMT, MTREX, TOLLIP, TRNT1, RPS5, PRKCSH, GNS, WARS1, HSP90B1, PRDX1, FAF2, LSG1, DDX50, STAT5B, RABEP1, ATP5ME, PSMB7, ALDH7A1, CEMIP2, NIPSNAP2, MYCBP, CNTNAP1, MOCS2, SSRP1, RPL29, MRPL21, CSTF3, EIF3J, DENR, TAP1, ACBD3, DUSP23, TMED10, RPL10A, CLPP, PGAM1, SLK, PDCD6, VPS29, LUC7L2, GART, LMAN2L, ZC3H7B, BAG6, PRDX3, STX12, ETFB, RAB22A, DTD1, LANCL2, TIMM13, RPS25, H1-10, REEP5, CCN1, TNFRSF10B, YWHAH, CPOX, LRP10, PDIA5, TJAP1, FHL2, FXN, PSMC2, SURF4, TUBB2A, ADAM9, PLD3, RCN3, NFKB2, EIF4H, HCLS1, ACAT2, GLOD4, OSBP, SERPINH1, CTTN, NUDCD2, FARSB, TPI1, TBC1D4, MCCC2, PSMA6, ZNF185, PLS1, SH3GL1, SEC62, SLC25A5, HEXA, ELP2, PSMG2, YTHDC2, SPATS2, DOCK6, TM9SF3, NUDT2, HGS, MARCKS, RUVBL2, CDC42BPB, TEX264, KPNA4, RPL22, STOM, B4GALT7, SSR3, PFKP, S100A6, SF3B1, MBOAT7, POLR2A, XPOT, HSP90AB1, LMNA, YTHDF2, FAU, APP, NUP205, SRSF1, ITPRID2, EWSR1, TOR1A, LIMS1, FSCN1, CAD, FLNA, RARS1, CAPZA2, LMAN2, HS1BP3, EHD3, IRF2BP2, P4HA2, SMC2, PRKRA, VARS1, NUP50, RHEB, SLC25A4, ATP6V1G1, PDPR, MSN, HLA-A, CFL2, ABLIM1, ABHD12, PKN1, JUP, FTL, NSDHL, RPL34, SF3A3, MRPL24, PRKACA, PDXDC1, PTPRK, STRN, CDK17, ECHS1, TTC1, PDXK, EIF3B, KPNA1, PHPT1, NUP88, BCAT1, RRAS2, CRIM1, ARPC5, FHOD1, PCMT1, SNX18, PLCB3, EIF5B, SELENOO, ACP1, DDT, ABHD10, PON2, ARPC1A, ALCAM, SERPINB2, UBL4A, EIF5A, VPS26B, ACAD9, PWP1, EIF3G, CSRP1, PRPF4, MAGED2, BOP1, STUB1, ANP32E, TRAPPC1, STK39, NQO2, CCS, NDUFS1, ATP2B4, XPO4, SSBP1, HTATSF1, NUCB2, ZYX, RANGAP1, RPL14, RPL13A, BRK1, UFD1, ATP6AP1, SERBP1, TP53BP1, SELENOF, PDLIM4, SLC3A2, DIPK2A, UBE2Z, LAMA4, NUP35, DDX23, CTPS2, LMF2, PDS5A, ARHGAP29, MRPS7, EML3, USP25, PNKP, NOVA2, ANXA1, NARS1, CALR, GSTM3, PAFAH1B2, GNB1, COPG1, POP1, RPS15, TGFB1I1, UBE2L3, VCPIP1, COLGALT1, P3H3, NR2F2, CPSF3, GBE1, TIAL1, DPM1, NDUFA2, CCT7, SPR, DIS3L2, RAB32, DAZAP1, BCAS2, IARS2, BASP1, SQOR, KTN1, TMCO1, VPS35L, CBX3, TCP1, PABPC4, AK3, LAMTOR1, HGH1, QRICH1, FAM114A1, TOMM40, PURB, CDH13, RPL7, SBDS, UBE2K, SNX2, RPL27A, M6PR, HDLBP, PCYOX1, NRAS, PCBD1, AAMP, SH3GLB1, GPHN, ADSL, PI4K2A, JAK1, EIF2AK2, ATG4B, HEATR1, SNX3, FOCAD, CORO1B, HMGB1, LIG3, CDV3, CSDE1, PGM2, STOML2, SH3BGRL3, PYCARD, NUTF2, TSPO, ATP5PF, MGAT2, SKIC2, CALU, ARHGEF12, ECH1, NDRG1, ADSS2, IDH2, WFS1, MTCH1, RPS24, RAB11FIP5, CAVIN3, BPNT2, ELP1, ERGIC1, ATP6V0D1, LDHB, RANBP2, SUMF1, PWP2, NLE1, IDH1, HNRNPA2B1, PFN1, GSK3A, PSMA3, IGF2BP2, BTF3, SYNPO, TRIM21, EBNA1BP2, EPN1, COPZ1, RPLP0, C12orf57, TBK1, CLPB, FMNL3, EXOC5, HSPA4L, PSMD9, TOR4A, ARFGEF1, MYG1, FHL3, FKBP15, U2AF2, TATDN1, KRT10, LBR, TIMM21, ENG, GRK2, ACSS2, KDM3B, RAB35, ACAP2, HNRNPM, PLOD1, PC, SEC61B, RRAGA, ZFYVE16, ARPC4, DNAJC8, LUZP1, NES, UCHL5, CYC1, PSMD1, MIEN1, RPS6KA3, RHOG, CORO1C, EXOC1, NUDT21, NUDT4, DNAJC13, UBE2O, CNP, BANF1, OXSR1, RAD21, HNRNPDL, PPM1G, SGTA, DLAT, PSMD7, TIPRL, RAI14, RPL24, PCYT2, CYB5A, ESD, ANO10, HMOX2, IER3IP1, EPB41L2, LSM2, ME1, PLBD2, TRIP12, ABHD14B, FKBP1A, IDH3A, ANPEP, XRCC1, CYB5R3, PRAF2, NDUFA9, MRPL53, DIABLO, CAND1, NME3, SRSF7, DNAJB1, HARS1, YBX3, LEMD2, NPEPPS, ALB, UBA2, PKM, SPTBN1, UTP14A, TM9SF2, RPSA, COPA, DERA, ARPC5L, LMAN1, APRT, GOT2, MAX, TOP1, ASNS, RAB8A, CNPY2, OPA1, PSMD12, GANAB, KPNA6, UGDH, SYMPK, NDUFA8, OSTF1, CUL1, HNRNPF, NME2, PDCL3, PRPSAP1, LTBP2, NCSTN, RPS3A, RBM34, PYGB, PLSCR3, RFTN1, LUC7L3, RAB27A, UBA6, RPA2, SRRT, TECR, FHL1, CNRIP1, AHCY, PRPF8, EML4, TMED1, DNAJA3, ACTR1A, ACSL3, DEK, AACS, PSAT1, RDH11, RNF214, RAB1A, HPRT1, TAGLN2, TMTC3, ARSB, NTMT1, ALDH1A1, SCRN1
Column: 41598_2022_8712_MOESM3_ESM.xlsx-Peptide_Sequence_and_Charge-List_of_quantified_proteins_after_dose-dependent_48h_exposure_to_morphine_for_at_least_one_condition
Caption: and 2964 proteins were quantified in at least one condition (Supplementary Data S1 and **S2**)  Supplementary Information 3

Paper: PMC8931063 (part 2 of 3)
